Gene lists read by software from the paper's tables and supplementary files (Rummagene). Names were converted to human gene symbols, whatever the organism studied; row order is not kept.

Genes (12): ACSS1, BACH2, FST, GSDME, HRK, MAD1L1, NPTX1, PELI2, PTPRE, RPRML, SATB2, TTC21A
Column: 41408_2018_56_MOESM1_ESM.docx-0-Gene_Symbol
Caption: to idelalisib, we isolated surviving cells after exposing three DLBCL cell lines (Supplementary Material **1**)  Supplementary tables and figures

Genes (10): ABTB1, CBLN3, CXCR4, GADD45A, GORASP1, LTB, MFGE8, RCSD1, RIMS3, ST3GAL5
Column: 41408_2018_56_MOESM1_ESM.docx-0-Gene_Symbol_1
Caption: to idelalisib, we isolated surviving cells after exposing three DLBCL cell lines (Supplementary Material **1**)  Supplementary tables and figures

Genes (8): BACH2, BAIAP3, CLIP3, DIPK1B, FGR, GADD45A, HRK, PELI2
Column: 41408_2018_56_MOESM1_ESM.docx-1-Gene_Symbol
Caption: to idelalisib, we isolated surviving cells after exposing three DLBCL cell lines (Supplementary Material **1**)  Supplementary tables and figures

Paper: PMC5823878
